Paper: PMC4704413
Gene lists read by software from the paper's tables and supplementary files (Rummagene). Names were converted to human gene symbols, whatever the organism studied; row order is not kept.

Column: 13567_2015_286_MOESM3_ESM.xls-2dpi-Jejunum-Gene_Name
Genes (55): AARS1, APAF1, ASNS, C4A, C4BPB, CARS1, CD163, CFB, CFLAR, CHRD, CISD1, COL4A5, CXCL2, DKC1, DLL4, ECI1, EIF2S2, EIF4EBP1, ERVW-1, FMNL2, FOXO3, GGCT, GNAS, GSTA1, GULP1, KCNS1, LAMC1, LTB4R2, MRC2, MRM2, NIPSNAP3A, OXCT1, PAPOLA, PES1, PHGDH, PKIG, PLAG1, PPID, PXMP4, RAB24, RNASE1, RNF157, RRP12, S100A9, SELE, SLC1A5, SLC26A3, SLC7A11, SOD2, SSBP2, TFPI2, USP18, VDAC3, WARS1, XPO4

Column: 13567_2015_286_MOESM3_ESM.xls-1dpi-Ileum-Gene_Name
Genes (394): AASDHPPT, ABCA12, ABCB1, ABCB10, ABCB6, ABCG2, ABCG8, ABHD6, ABO, ACKR3, ACOT13, ACSL4, ADAMTS1, ADD3, ADGRD1, ADM, AGMAT, AHCYL2, AHSA1, AIF1L, AKAP7, AKR1E2, ALDH18A1, ALDOB, AMN, ANGPTL3, ANK3, ANKH, ANTXR2, APBB2, APOA1, APOB, APOC3, AQP3, AQP8, ARG1, ARHGAP18, ARHGEF19, ARL15, ATG10, ATP4B, ATP8A1, ATXN1, BACE2, BAG3, BHLHE40, BLTP1, BMP7, BTG3, C4BPB, CA12, CA7, CALU, CAMK2G, CAPN2, CAPN5, CCL2, CCL25, CCL3L1, CCL8, CCN1, CD14, CD163, CEBPB, CEBPD, CERT1, CES3, CFB, CHI3L1, CHKA, CHORDC1, CKAP4, CLIC2, CNN3, COBL, COL12A1, COL17A1, COL23A1, COLEC12, COQ6, CPB2, CPM, CRB1, CREB3L3, CRIP1, CRYAB, CSF3, CSRP2, CSTA, CXCL2, CXCL6, CXCL8, CYP1B1, CYP4F3, DAB1, DAB2, DAO, DCHS2, DDX3X, DECR2, DEFB1, DES, DGKA, DHDH, DLL4, DNAJA1, DPEP1, DSE, DUOX2, ECHDC1, ECI1, EDEM1, EDN1, ENC1, ENPP6, ENTPD4, EPB41L4A, ESPN, F13A1, FAAH, FABP1, FABP2, FABP5, FABP6, FAF1, FAM135A, FAM3D, FBP1, FBP2, FBXO25, FFAR4, FKBP4, FLNB, FLVCR2, FMNL2, FOXA1, FOXF2, FRK, GAL3ST1, GDPD2, GFI1B, GGPS1, GLS, GLUL, GMPS, GNPNAT1, GPRC5B, GRB7, GRID1, GSTA1, GSTM4, GTF2A1, GUCA2B, GUSB, HAAO, HEXB, HK2, HK3, HPGD, HSPA5, HSPA6, HSPH1, HYOU1, ICAM1, IER3, IFIT1, IFNAR2, IGFBP5, IL11RA, IL12B, IL18BP, IL1A, IL1B, IL1R1, IL1RAP, IL1RN, IL33, IL6, INHBB, IRF1, ITGA8, ITM2C, JUNB, KANK1, KCNJ13, KCNK9, KCNT2, KDELR3, KDSR, KHDRBS3, KHK, KLHL13, KLHL18, LAP3, LAPTM4B, LBP, LDHD, LEAP2, LIPG, LMAN1, LMCD1, LTF, LY6H, MAF, MAMDC2, MAN1A1, MANF, MAOA, MAOB, MAP3K7CL, MAP3K8, MAP4K4, MARCKS, MBNL1, MCAM, MECOM, MEP1B, MMP3, MMP7, MSRB3, MYLK, MYO1A, MYO1B, MYOF, NBL1, NET1, NEXN, NFE2L3, NR1D2, NR1H4, NR4A3, NRIP1, NUCB2, NUDT4, OAT, OLFM4, OTUD7B, PABIR1, PAPOLA, PARD3B, PARP16, PARP2, PCDH9, PCSK5, PDCD4, PDZK1, PEPD, PFKFB3, PFKFB4, PGM1, PGM5, PHLDA1, PINK1, PIP4K2C, PIWIL1, PLA2G4A, PLA2G7, PLPP1, PLPP3, PLPP7, PLS1, PMM1, PMP22, PPARGC1A, PPID, PPM1K, PRAP1, PRKAA2, PRKCA, PRR15, PSEN1, PSPC1, PSTPIP2, PTGS2, PTPRC, RAB13, RAB40B, RABGAP1L, RAI14, RASD2, RBP1, RETN, RHOB, RHOU, RIPK3, RNF19B, RPL10A, RRAS, RSRC1, RTN1, RXRG, S100A4, S100A8, S100A9, SBNO2, SCARB2, SCIN, SCTR, SDF2L1, SDS, SEC14L2, SELE, SELENBP1, SELENOP, SELP, SERPINE1, SERPINE2, SERPINH1, SESN1, SFN, SHLD2, SIRT3, SLC11A1, SLC11A2, SLC13A1, SLC15A1, SLC16A10, SLC18A1, SLC19A3, SLC1A1, SLC22A2, SLC23A1, SLC2A1, SLC2A14, SLC37A2, SLC40A1, SLC4A4, SLC5A1, SLC6A14, SLC7A11, SLC7A7, SLC7A9, SLCO2A1, SLIT3, SOCS1, SOCS3, SOD2, SPDEF, SPTSSA, SRGAP2, STARD9, STAT3, STIP1, STX11, STXBP1, SULF1, SULT2A1, SYT1, TBC1D5, TBXAS1, TCF7L2, TCN2, TDO2, TEAD4, TEF, TFPI2, TGFBR2, TGM1, TGOLN2, THBS1, TIMP1, TINAGL1, TLDC2, TLK1, TLR2, TMC5, TMPRSS15, TNC, TNF, TNFAIP6, TNFRSF12A, TRIM11, TSHZ1, TSPAN6, TSR1, TTC7A, TXNIP, UGT2B11, UGT2B17, ULK1, USP2, USP34, USP37, VCAN, VEGFD, VLDLR, VNN1, WARS1, WFS1, XPNPEP2, XPO1, XYLT1, YBX3, ZNF548

Column: 13567_2015_286_MOESM3_ESM.xls-2dpi-Ileum-Gene_Name
Genes (562): AASDHPPT, ABCB1, ABCB10, ABCB6, ABCD4, ABCG2, ABCG8, ABHD17B, ABHD6, ABO, ACACA, ACE, ACER3, ACOX3, ACSL3, ACSL5, ACTC1, ACY1, ADAM12, ADAM17, ADAM9, ADM, AGMAT, AGTRAP, AIF1, AKAP11, AKAP6, AKAP7, AKAP9, AKR1E2, AKT3, ALDH7A1, ALDOB, ALOX5AP, ALPG, AMBN, AMN, ANGPT2, ANK3, ANPEP, ANTXR2, ANXA1, ANXA5, APBB2, APOA1, APOA4, APOB, APOC3, AQP3, AQP8, ARG1, ARHGAP18, ARHGEF19, ASAP1, ASL, ATG10, ATP1A1, ATP1B3, ATP4B, ATP6V1A, ATP6V1B2, ATP8B1, ATRN, BACE2, BCHE, BCR, BIN1, BTN2A1, C11orf24, C1R, C1S, C2, CA12, CA7, CADM1, CALD1, CALU, CAMK2G, CAPN2, CAPN5, CCL2, CCL28, CCL3L1, CCR1, CCR5, CCR9, CD14, CD163, CD38, CD44, CD93, CDH1, CDH13, CDH5, CDS1, CEBPB, CEBPD, CELSR1, CES3, CFB, CHI3L1, CHKA, CHODL, CHORDC1, CLDN10, CLDN2, CLTC, CLYBL, CNN3, COL11A1, COL1A1, COL4A1, COL4A5, CORO1C, COTL1, COX4I2, CPB2, CPNE2, CPS1, CPT1A, CRB1, CREB3L3, CRIP1, CRYL1, CRYZ, CSRP2, CTDSP1, CTSC, CTSH, CTSS, CXCL12, CXCL2, CXCL6, CXCL8, CYP1B1, CYP2J2, CYP4F3, DAB1, DAO, DCHS2, DDX3X, DEFB1, DGKA, DHDH, DHRS3, DHRS7, DLG5, DLGAP2, DNA2, DNAH14, DOCK7, DOCK9, DPEP1, DPP4, DPYSL3, DPYSL4, DR1, DSE, DUOX2, E2F7, ECI1, ECM1, EFCAB11, ELMO3, EMILIN2, ENC1, ENG, ENPEP, ENPP6, ENTPD2, ENTPD4, EPB41L3, EPHX1, EPHX2, EPRS1, ERBIN, ERMP1, ERO1A, ESPN, ETV5, ETV6, EVL, EXO1, EXT1, F13A1, FAAH, FABP2, FABP6, FAF1, FAM135A, FAM3D, FAR1, FBP1, FBP2, FBXL4, FBXO25, FCHSD2, FGL2, FLNB, FLVCR2, FMNL2, FMOD, FOLR1, FOXA1, FRK, FRMD3, FRMPD4, FSCN1, FXYD1, FZD4, FZD5, GAL3ST1, GATA3, GBA2, GDPD2, GGT1, GK3, GLI2, GLS, GLUL, GNB4, GNS, GPD2, GPT, GPX1, GRHPR, GRN, GSDME, GSTM4, GUCA2A, GUCA2B, GUCY1A1, GUCY2C, GUSB, H1-0, H1-5, HAAO, HAPLN4, HIF1A, HIP1, HK1, HK3, HMGCS1, HMOX1, HPCAL1, HPSE, HSD17B2, HSP90AA1, HSPA9, HTR1D, IDH2, IER3, IFI27L2, IFI44L, IFIT1, IFIT3, IFNAR2, IFT57, IGF1, IGFBP7, IGSF3, IL1A, IL1B, IL1R1, IL1RAP, IL1RN, IL33, INHBB, INSIG1, IRF8, ITGA5, ITGA8, ITGAV, ITM2C, JAK2, JUNB, KANK1, KCNH1, KCNJ13, KCNK9, KCNS1, KCTD12, KDSR, KHDRBS3, KHK, KIF3A, KLC4, KMO, KPNA2, KYNU, LAMC1, LAP3, LAPTM4B, LFNG, LGALS1, LPL, LRRIQ1, LTBP2, LY6H, LY96, MAF, MAOA, MAOB, MAP1LC3A, MAP3K8, MAP7, MARCKS, MCAM, MECOM, MEP1B, METAP1, MME, MMP14, MPP1, MSN, MST1, MUC4, MX1, MYH15, MYO1A, MYO1B, MYO6, MYOF, NAGK, NBL1, NEXN, NFIA, NHERF1, NIPSNAP1, NOSTRIN, NR1H4, NRGN, NRP2, NRXN3, NUDT4, NUP133, OAS1, OAT, OPHN1, OSBPL9, OTUD7B, PAEP, PALMD, PAPOLA, PARD3B, PARD6G, PC, PCDH9, PCK1, PCNX1, PCOLCE2, PCSK5, PCYT2, PDE9A, PDIA3, PDLIM1, PDLIM2, PECAM1, PEPD, PGD, PGM1, PHLDA1, PHPT1, PIBF1, PIEZO1, PINK1, PLEC, PLEKHF1, PLIN2, PLIN3, PLPP3, PLRG1, PLTP, PLXDC2, PMP22, PPARG, PPARGC1A, PPFIBP1, PPID, PPIF, PPL, PPP1R1A, PPP2R2C, PRAP1, PRDX5, PRKAA2, PRKAR2B, PRKCA, PRLR, PRODH, PROX1, PSEN1, PSTPIP2, PTBP3, PTGS2, PTPRM, PTPRR, PUDP, RAB10, RABGAP1L, RASD2, RBM3, RBP1, RBP2, RBPJ, REEP5, RETN, RGL1, RGN, RGS16, RGS5, RHOB, RHOBTB3, RHOU, RIMS2, RIPK3, RNF144A, RNF19B, ROR1, RPL10A, RPS6KA5, RRAS, RTN1, RXRG, S100A11, S100A12, S100A8, S100A9, SC5D, SCIN, SCTR, SEC14L2, SELENBP1, SELENOP, SERPINE1, SERPING1, SESN1, SESTD1, SFN, SFTPD, SFXN1, SH3BGRL, SH3PXD2B, SINHCAF, SIRPA, SLC11A1, SLC13A1, SLC15A1, SLC16A10, SLC16A13, SLC16A5, SLC18A1, SLC19A3, SLC1A1, SLC22A3, SLC23A1, SLC25A12, SLC26A3, SLC26A6, SLC28A1, SLC2A2, SLC31A1, SLC35F2, SLC37A1, SLC37A2, SLC39A5, SLC44A4, SLC46A2, SLC4A4, SLC5A1, SLC5A4, SLC6A6, SLC6A8, SLC7A11, SLC7A7, SLC7A9, SLCO2A1, SLIT3, SOAT1, SOCS1, SOD2, SOX18, SRGAP2, SSBP2, SSH2, SST, STAM2, STAT1, STX11, STX18, STXBP1, STYX, SUGCT, SULF1, SULT1E1, SYT1, SYT13, TAC3, TBC1D5, TBX3, TBXAS1, TCN2, TCP11, TDO2, TDP2, TDRD7, TEAD4, TEF, TENT4B, TFDP2, TGM1, TGM2, TIMP1, TIMP3, TINAG, TINAGL1, TJP1, TLDC2, TLK1, TLNRD1, TLR2, TLR4, TM4SF5, TM9SF4, TMC5, TMOD3, TNC, TNF, TNFAIP6, TNFRSF12A, TNFRSF1B, TP53I3, TPM1, TRAM1, TRDMT1, TRDN, TRIM11, TRPM4, TSHZ1, TSPAN12, TSPAN6, TTC3, TUSC3, TYROBP, UGT2B17, UNC5CL, USP2, USP34, USP37, UTY, VCAN, VLDLR, VNN1, WARS1, XPNPEP1, XPNPEP2, XYLT1, YAP1, YBX3, YWHAZ, ZDHHC7, ZNF548

Column: 13567_2015_286_MOESM3_ESM.xls-6dpi-Ileum-Gene_Name
Genes (1501): A2M, ABCA5, ABCA7, ABCB1, ABCB10, ABCB8, ABCC4, ABCG2, ABHD16A, ABHD6, ABI3, ABLIM1, ACADSB, ACADVL, ACAP2, ACAT1, ACE, ACO1, ACOX1, ACP2, ACSL4, ACSL5, ACSS2, ACTA2, ACTC1, ACTG2, ACTR1A, ACTR6, ACVR1, ACVR2A, ADAM10, ADAM17, ADAM19, ADAMTS12, ADAMTS19, ADAMTS9, ADGRL2, ADGRL3, ADIRF, ADK, ADM, ADNP, ADORA3, AFF2, AFG2A, AGFG1, AGO2, AGT, AHCYL1, AIF1, AIFM2, AK2, AKAP6, AKAP9, AKR1B1, AKT3, ALAS1, ALCAM, ALDH1A1, ALDH1L1, ALDOB, ALG13, ALG2, ALG5, ALOX15, AMOT, AMY2B, ANG, ANGPTL2, ANO1, ANO5, ANTXR1, ANXA4, AP1M1, AP1S2, AP3B1, APAF1, APCDD1, API5, APLP2, APOF, AQP11, AQR, ARCN1, ARF3, ARFGAP2, ARFGAP3, ARHGAP12, ARHGAP15, ARHGAP5, ARHGAP6, ARHGEF2, ARHGEF4, ARHGEF7, ARID4B, ARL4A, ARMCX4, ARPC1A, ARPC5L, ARRDC2, ASH1L, ASH2L, ASPSCR1, ASRGL1, ASTN1, ASTN2, ATAT1, ATF2, ATF6, ATF7, ATF7IP2, ATG12, ATG4C, ATG5, ATIC, ATP10B, ATP6V0D1, ATP6V1A, ATP8B1, ATR, ATXN7L3, AXL, B3GALT2, BAG1, BANP, BASP1, BCAR3, BCAS3, BCHE, BCL6, BCL7A, BDH2, BEND6, BHLHE40, BIK, BIRC5, BLK, BLNK, BMAL1, BMERB1, BMP4, BPIFB2, BPTF, BRCA1, BRD4, BRD9, BRK1, BRWD1, BTBD3, BTK, BTN2A1, BZW1, C14orf119, C14orf132, C18orf21, C18orf54, C1QB, C1QC, C1R, C1orf35, C4BPA, C4BPB, C5, C5orf15, C7, C9, CA2, CAB39, CADM1, CALD1, CALU, CAMK4, CAPRIN2, CASK, CASP1, CASP3, CASP4, CASP6, CASP8, CASP8AP2, CAST, CATSPER2, CAV1, CAV2, CAVIN2, CBFB, CBX5, CCAR1, CCDC191, CCL2, CCL28, CCL3L1, CCNB2, CCND3, CCNDBP1, CCNY, CCR2, CCR3, CCR5, CCZ1B, CD163, CD164, CD19, CD247, CD28, CD38, CD55, CD59, CD63, CD9, CDC16, CDC25B, CDC25C, CDC27, CDC45, CDC6, CDC73, CDCA2, CDCA3, CDCA7, CDH1, CDH11, CDH2, CDH26, CDH5, CDIP1, CDIPT, CDK11B, CDK17, CDK2, CDK5RAP2, CDK6, CEBPD, CEBPG, CELSR1, CENPF, CENPI, CEP135, CEP162, CEP78, CERS2, CERT1, CETN3, CFAP53, CFB, CFL2, CFLAR, CFP, CHAF1A, CHD3, CHD4, CHD9, CHEK2, CHPT1, CHST3, CHST8, CHSY1, CHTF18, CHURC1, CIRBP, CIT, CITED2, CKAP4, CKS1B, CLASRP, CLDND1, CLEC14A, CLEC3B, CLGN, CLIC4, CLIC5, CLN3, CLSPN, CLTC, CLYBL, CMTM6, CNN1, CNN3, CNOT11, CNP, CNR2, COG1, COG7, COL12A1, COL14A1, COL18A1, COL3A1, COL4A1, COL4A5, COL5A1, COL6A1, COL6A3, COLEC12, COMT, COPB1, COPS5, CORO1A, CORO1C, CORT, COX11, COX15, COX6A2, CPAP, CPEB2, CPM, CPS1, CPSF6, CPT1B, CREM, CROT, CSF1, CSNK1E, CSRP2, CST3, CTBP2, CTBS, CTCF, CTNNA3, CTNND1, CTR9, CTSK, CTSS, CTSV, CTTNBP2, CUL1, CUX1, CXADR, CXCL2, CXCL6, CXCL8, CXCR6, CXXC4, CXXC5, CYB561D2, CYB5A, CYFIP1, CYGB, CYSLTR2, CYTH1, CYYR1, DAB2, DAO, DARS1, DAZAP2, DBNDD2, DCAF8, DCN, DCTN6, DDB2, DDHD1, DDHD2, DDX11, DDX21, DDX3X, DDX5, DDX51, DENND10, DENND1B, DENND4A, DHRS1, DIAPH2, DIXDC1, DLC1, DMBT1, DMTF1, DNAH14, DNAJB2, DNAJB6, DNAJB9, DNAJC1, DNAJC6, DNM1L, DNMT1, DNTT, DOCK10, DOCK7, DOK3, DOP1A, DPP10, DR1, DSC2, DSE, DSG2, DSN1, DSTN, DTX1, DYRK3, E2F1, EAF2, EBF1, EBNA1BP2, ECHDC1, EDEM1, EDEM3, EDNRB, EFCAB11, EFEMP1, EFEMP2, EGR1, EHD2, EHF, EI24, EIF2B1, EIF3D, EIF4EBP2, EIF4G3, ELF3, ELK4, ELMO1, ELMOD3, ELP2, EMILIN1, EMP1, ENAH, ENC1, ENKUR, ENOX2, ENPP6, ENSA, ENTPD1, EP400, EPAS1, EPB41, EPB41L2, EPB41L4A, EPHA3, EPHX1, EPRS1, EPS15, ERBIN, ERLIN1, ERMN, ESAM, ESF1, ESPL1, ETFDH, ETNK1, ETV1, ETV6, EVI5, EVL, EXOC6B, EXT1, EYA3, EZH2, F2R, FAABTP, FADS2, FAM107B, FAM120B, FAM13B, FAM149B1, FANCC, FANCD2, FAR1, FASLG, FASN, FBLN5, FBN1, FBXL14, FBXL4, FBXW11, FCER1A, FCF1, FCGR3A, FEN1, FERMT2, FEZ1, FFAR4, FGA, FGF14, FGL2, FHIP2A, FHIT, FHL1, FHL3, FKBP14, FKBP15, FKBP5, FLT3, FMO5, FMOD, FMR1, FNBP1, FNBP4, FNDC3A, FOLR1, FOSL2, FOXF1, FOXF2, FOXO1, FOXP1, FRMD4A, FSTL1, FSTL4, FUBP1, FUCA1, FUT8, FZD1, FZD6, G2E3, GAB2, GABPB2, GABRA3, GALC, GALE, GALM, GALNT10, GALNT3, GALT, GAMT, GARRE1, GART, GATA6, GBP1, GCG, GCLC, GCN1, GCSH, GEMIN5, GFPT1, GGH, GJA1, GJA5, GK3, GLB1, GLI2, GLO1, GLS, GLUD1, GM2A, GMDS, GMFB, GMFG, GMPR, GNAI1, GNAL, GNAQ, GNAS, GNB4, GNG11, GNPDA2, GNS, GOLGA5, GOLM1, GOLPH3, GOSR1, GP2, GPANK1, GPC5, GPD2, GPM6A, GPM6B, GPR107, GPR108, GPR137B, GPR158, GPR183, GPR39, GPRASP1, GPRASP2, GPX7, GRIK2, GRN, GSKIP, GSR, GSS, GTF2A1, GTF3C3, GTSE1, GUCY1A1, GULP1, GUSB, H1-3, H1-5, H2AC12, H2BC12, H3-3A, HADHB, HAPLN1, HAPLN4, HAVCR1, HCN1, HDAC7, HDAC8, HDAC9, HEATR5A, HEBP1, HELLS, HELZ, HEXB, HIBADH, HIBCH, HIF1A, HLA-B, HLA-DQA1, HLA-DQB2, HLA-DRA, HLA-DRB4, HMGA1, HMGCL, HNF4A, HNMT, HNRNPH1, HNRNPH2, HOXB7, HPSE, HPSE2, HS2ST1, HS3ST4, HSPA13, HSPA9, HTR2B, HTR2C, HTRA1, HYAL1, IARS1, ICOSLG, ID1, ID2, ID4, IDH1, IDH3A, IFI30, IFI44L, IFIT2, IFNAR1, IFNAR2, IFRD1, IFT57, IFT88, IGF1, IGFBP3, IGFBP5, IGFBP7, IKZF5, IL13RA1, IL1R1, IL21R, IL6ST, IL7, ILF3, IMMP2L, IMPA1, IMPA2, INCENP, ING2, INIP, INO80C, INPP5D, INPP5F, INPPL1, IP6K2, IPO7, IPO9, IQCB1, IRF6, ITGA6, ITGA8, ITGAV, ITGB3, ITGB7, ITM2B, ITPKB, ITPRID2, ITPRIP, IVD, JAG1, JAK2, JAM2, JMJD1C, KCNE3, KCNH1, KCNH7, KCNK1, KCNMB1, KCNMB3, KCNQ5, KCNS1, KCTD12, KCTD16, KCTD3, KDELR2, KDELR3, KDM3A, KDM4B, KDSR, KHDC1, KHDRBS3, KIAA0408, KIF11, KIF2C, KIF4A, KIT, KLC4, KLHDC2, KLHL10, KLHL18, KMT2A, KMT2C, KNTC1, KPNA2, KPNA3, KPNA5, KRIT1, KRTAP19-3, LAMA2, LAMA4, LAMB1, LAMC1, LAMP2, LAP3, LASP1, LBP, LCP1, LCP2, LCT, LDLR, LEF1, LEPROTL1, LGALS1, LGALS3, LGMN, LHFPL5, LHFPL6, LIG1, LIPE, LMAN1, LNPEP, LOX, LOXL2, LRCH3, LRP1B, LRP6, LRRC1, LRRC28, LRRFIP1, LRRN2, LSAMP, LTB, LTBP1, LTBP4, LTN1, LUM, LXN, LY86, LYPLA1, LYVE1, LYZ, MALSU1, MAN1A1, MAP3K12, MAP4K3, MAP4K4, MAP7, MAPKAP1, MARK3, MARVELD3, MAST4, MATR3, MAZ, MBD4, MBNL1, MBNL3, MBOAT1, MBP, MCAM, MCM2, MCM4, MCM5, MCM7, MCPH1, MDK, ME2, MECP2, MED1, MED21, MED7, MEF2B, MEF2C, MEGF9, METAP1, METAP2, MFRP, MGAT2, MGLL, MGST3, MIA2, MIB1, MIDN, MIMS1, MITF, MKRN1, MLC1, MLH1, MMP1, MMP11, MMP2, MMP3, MMRN1, MNDA, MOB1B, MORC3, MPDZ, MPL, MPP7, MPZL2, MRC1, MRPL3, MRPL53, MRPS9, MS4A12, MSH2, MSH6, MSI2, MSL3, MSN, MSRB3, MSS51, MTCH2, MTHFD1, MTMR12, MTMR2, MTMR6, MTUS1, MTUS2, MXI1, MYBL2, MYD88, MYH10, MYH3, MYLK, MYNN, MYO1B, MYO6, MYOF, NAGA, NAPB, NAT1, NAV2, NCALD, NCOA2, NCOA5, NDUFAF1, NDUFB6, NDUFV2, NEDD4, NEIL1, NEK6, NET1, NEXN, NFE2L2, NFIA, NFRKB, NFU1, NFX1, NGLY1, NID1, NID2, NIFK, NIN, NKIRAS1, NKTR, NLGN1, NLK, NMRK1, NMRK2, NNT, NPM2, NPTN, NR1H4, NR1I2, NR5A2, NRDC, NREP, NRP2, NRXN3, NSD2, NSF, NSUN5, NT5E, NTRK2, NUDT12, NUP133, NUP153, NUP188, NUP214, NUP50, NUS1, NVL, OAT, OCLN, OLFM3, OLFML2A, OLR1, OPA1, ORMDL1, OSBPL3, OSBPL9, OTUD7B, OXCT1, OXR1, P2RX4, PABPC1, PACSIN1, PADI4, PAEP, PAFAH1B2, PAK1, PAN2, PANK2, PAPOLA, PAPPA, PAPSS1, PARD3B, PARD6G, PARP1, PARVG, PAXBP1, PCBP2, PCLAF, PCNT, PCNX1, PCSK5, PCSK6, PCYOX1, PDE3A, PDE4A, PDE4D, PDGFRA, PDGFRB, PDIA3, PDLIM1, PDXP, PECAM1, PEX13, PEX19, PF4, PGAM2, PGM3, PGM5, PGRMC1, PHACTR2, PHACTR3, PHC1, PHF14, PHF19, PHF6, PHF8, PHIP, PHLDB2, PHTF2, PIAS1, PICALM, PIEZO1, PIGR, PIK3C2A, PIN4, PITPNA, PKIB, PKIG, PKN2, PKP2, PLA2G7, PLA2R1, PLAA, PLAGL1, PLAT, PLAU, PLCD1, PLCG2, PLEKHA5, PLEKHA7, PLEKHG1, PLGRKT, PLIN2, PLIN3, PLK2, PLN, PLOD1, PLOD2, PLP2, PLPP1, PLRG1, PLS3, PLSCR2, PLVAP, PMFBP1, PNISR, PNRC2, POGK, POGZ, POLB, POLD1, POLD2, POLG, POLM, POLR1A, POLR2A, POLR2B, POLR3K, POP1, POP7, POSTN, POU2F2, POU2F3, PPAN, PPFIBP1, PPIC, PPIL2, PPM1F, PPM1K, PPP1CC, PPP1R12A, PPP1R14A, PPP1R3B, PPP1R9B, PPP4C, PPP5C, PPP6R2, PPT1, PRC1, PRDM5, PRKAA1, PRKAB2, PRKAG1, PRKAR2A, PRKAR2B, PRKCB, PRKCZ, PRKD3, PRMT5, PROM1, PROS1, PRPF19, PRPS1, PRPS2, PRRC2B, PRRG1, PRSS23, PSD4, PSEN1, PSEN2, PSIP1, PSMD11, PSMF1, PSPC1, PTBP3, PTCH1, PTGFR, PTGR3, PTH, PTN, PTPN2, PTPN21, PTPRG, PTPRK, PTX3, PUM1, PYY, RAB10, RAB11A, RAB11B, RAB11FIP1, RAB14, RAB18, RAB1A, RAB32, RABAC1, RABGAP1L, RABL3, RAD54L, RALBP1, RALGPS2, RANBP2, RANBP3, RAP1A, RAP2A, RAPGEF2, RAPH1, RARB, RASA1, RASAL2, RASSF2, RBBP5, RBKS, RBM10, RBM25, RBM26, RBMS3, RBP1, RBPJ, RBPMS, RCAN1, RCBTB1, RDX, RECQL, REEP5, RELCH, REV1, RFC1, RFC3, RFX1, RGS10, RGS11, RGS18, RGS4, RGS5, RGS6, RHOBTB3, RHOF, RHOJ, RMP64, RNASET2, RNF103, RNF111, RNF114, RNF128, RNF130, RNF144A, RNF157, RNF213, RNF8, RNGTT, RNPEP, ROBO2, RORA, RPA1, RPL30, RPL35A, RRM1, RRM2B, RSBN1L, RSF1, RTN3, RYR3, S100A10, S100A11, S100A14, S100A6, SAMD8, SAR1A, SAR1B, SASH3, SATB1, SCAF11, SCAF4, SCAF8, SCAMP3, SCARB2, SCG5, SCML2, SDC2, SDHA, SDK1, SEC13, SEC22B, SEC24D, SEC31A, SEC31B, SEC63, SEH1L, SENP2, SEPHS1, SEPHS2, SERINC3, SERPINB6, SERPINE1, SERPING1, SERTAD3, SESN1, SF3B1, SFRP1, SFTPD, SFXN1, SGCD, SGMS1, SGPL1, SGTA, SH2D1A, SH3BGRL, SH3BGRL2, SH3BP5, SHC1, SHCBP1, SHMT1, SHTN1, SIDT1, SIGLEC10, SIGLEC5, SINHCAF, SIRT1, SKA2, SKAP2, SKIC3, SKP2, SLC10A3, SLC15A2, SLC16A4, SLC18A2, SLC1A1, SLC23A1, SLC23A2, SLC25A12, SLC25A29, SLC28A3, SLC30A9, SLC33A1, SLC35A2, SLC35F5, SLC38A1, SLC39A11, SLC3A1, SLC44A1, SLC49A4, SLC4A4, SLC5A1, SLC5A8, SLC71A1, SLC7A5, SLC9A9, SLCO2A1, SLCO4C1, SLF1, SLIT3, SLMAP, SMAD1, SMAD6, SMAP1, SMARCA4, SMARCAD1, SMARCD2, SMC2, SMC3, SMC4, SMC5, SMYD3, SNN, SNRPA1, SNRPN, SNTB1, SNX14, SNX4, SNX9, SOAT1, SOD2, SORBS1, SORCS3, SORL1, SORT1, SOSTDC1, SOX4, SP100, SPAG5, SPARCL1, SPINK1, SPINK5, SPINT2, SPRED1, SPTBN1, SRI, SRP68, SRP72, SRRM2, SRSF10, SRSF11, SS18L1, SSBP2, SSH2, SSX2IP, ST3GAL6, ST6GALNAC3, ST6GALNAC6, ST8SIA4, STAG2, STAT3, STAU2, STK3, STK38L, STMN2, STN1, STRADB, STX12, STX18, STX3, STX4, STXBP6, SUGCT, SULF1, SULF2, SULT1A1, SUOX, SYAP1, SYCP1, SYCP2, SYK, SYNCRIP, SYNM, SYNPO2, TACC3, TAF1, TAF12, TAF15, TAGLN, TAGLN2, TANK, TAP1, TAS1R1, TAX1BP1, TAX1BP3, TBC1D1, TBC1D5, TBXAS1, TCEA1, TCEA2, TCEAL9, TCF12, TCF21, TCF7L2, TCIM, TEAD4, TECR, TEK, TENT5A, TES, TET1, TEX12, TFAP2A, TFF2, TFPI2, TFRC, TGFB2, TGFBI, THBS1, THOC2, THOC5, THUMPD2, TICAM2, TIMD4, TIMP2, TIMP3, TJP1, TK1, TKTL1, TLE1, TLN2, TLR1, TLR2, TLR4, TLR9, TM6SF1, TMBIM6, TMC4, TMED8, TMEM183A, TMEM9, TMLHE, TMOD3, TMPRSS15, TNC, TNFRSF17, TNN, TNPO2, TNPO3, TNRC6A, TNS1, TNS3, TOM1L2, TOMM34, TOMM70, TOP3A, TOR1B, TOX4, TPM1, TPM2, TPM4, TRAM1, TRAP1, TRAPPC4, TRDMT1, TRIB2, TRIM26, TRIM28, TRIM31, TRIM37, TRIM4, TSC22D1, TSC22D3, TSHZ1, TSN, TSNAX, TSPAN12, TSPAN6, TSPOAP1, TSTD2, TTC14, TTF1, TTN, TUBA4A, TUFT1, TUSC3, TUT4, TWF1, TXNDC16, TXNL1, UBA5, UBE2E1, UBE2J1, UBE2V1, UBE3A, UBQLN2, UFL1, UGGT2, UHRF1, UHRF2, UNC5C, URI1, USH2A, USP1, USP10, USP3, USP33, USP4, USP45, USP46, USP48, USP53, USP7, UXS1, VAV2, VAV3, VCAN, VCL, VDAC1, VEGFC, VKORC1, VNN2, VPS13B, VPS16, VPS45, VPS4A, VPS72, VSTM4, WAC, WARS1, WASL, WBP1L, WDHD1, WDR41, WDR6, WDR62, WDR7, WEE1, WFDC1, WFDC2, WNK3, WNT2B, WNT5A, WWP2, XBP1, XG, XIAP, XPO1, XPR1, XRCC1, XRCC2, XRN1, YES1, YIF1A, YLPM1, YWHAZ, ZBTB18, ZBTB20, ZBTB4, ZC3H3, ZDHHC14, ZDHHC4, ZEB1, ZFHX3, ZFP91, ZFYVE16, ZFYVE21, ZHX1, ZMYM6, ZMYND11, ZNF106, ZNF143, ZNF236, ZNF250, ZNF277, ZNF280D, ZNF281, ZNF32, ZNF382, ZNF395, ZNF423, ZNF512, ZNF654, ZRANB2, ZSCAN21, ZZEF1

Column: 13567_2015_286_MOESM3_ESM.xls-2dpi-Colon-Gene_Name
Genes (170): AASDHPPT, ACADSB, ACTA2, ACTC1, ACTG2, ACTN3, ADAMTS18, AFF2, AFF3, AKAP7, ASPN, ATE1, ATP11C, ATP1A2, ATP6V1G2, BIRC3, BRK1, BTG2, C1QTNF3, C3, CALD1, CAMK2A, CAP2, CAV1, CDH2, CDH26, CFB, CFL2, CKM, CLCN7, CLIC4, CNN1, CNTN1, COL14A1, COLEC11, CXCL2, DACH2, DCN, DDX5, DES, DMPK, DNAH14, DNAJB2, DPYD, DUSP14, ECE2, ECM2, EEF1A2, EFNA5, EMP1, ENG, EXT1, FBLN5, FBN1, FBXL4, FCF1, FEZ1, FGF13, FGFR3, FHIT, FHL1, FNDC1, FNDC3A, FOXQ1, FRZB, FSTL1, GAL, GAP43, GLO1, H2AC6, HAND2, HSPB6, HSPB8, ICAM1, IFT25, IGFBP5, INA, IRS2, ITLN2, ITPK1, JPH2, KCNK9, KCNMB1, KCTD3, KLF9, LAMB3, LIMS2, LRRC17, LTB, LUC7L2, LUM, MAMDC2, MAPKAP1, MATR3, MBNL1, MBOAT1, MFAP4, MFAP5, MITF, MSH5, MTCH2, MYH11, MYL9, MYLK, NEFL, NFIB, NMU, NR1H4, NREP, OGN, PAPOLA, PAX2, PCOLCE, PCSK7, PDLIM3, PDLIM7, PGM5, PKIA, PLAC1, PLN, PLPP1, POSTN, PPP1R12B, PRDM5, PRKN, PTPRM, PYGM, RAB18, RAP2B, RBM3, RBP1, REEP1, RET, RHBG, RNF103, RSU1, RTN1, SCGB2A1, SCHIP1, SERPINF1, SFRP2, SHMT1, SHTN1, SLC19A3, SLC25A12, SLC28A3, SLC5A1, SMPX, SMTN, SOSTDC1, STAT3, STK38L, SUGCT, SYNM, TAC1, TAGLN, THBS3, THBS4, TKTL1, TNC, TNXB, TPM1, TPM2, TSPAN32, TTLL1, UCHL1, USP53, ZC3H4, ZDHHC13, ZZEF1

Column: 13567_2015_286_MOESM3_ESM.xls-6dpi-Colon-Gene_Name
Genes (314): AASDHPPT, ABCG2, ABO, ACTC1, ACTG2, ACTN3, ADGRD1, ADRM1, AFAP1L2, AGT, AKAP12, AMOTL1, ANK2, ANO1, APOA1, ARG1, ARHGAP6, ARHGDIA, ARHGEF16, ARHGEF2, ARMCX2, ASPN, ATE1, ATP1A2, AUTS2, BEX2, BEX3, BEX4, BLOC1S1, BTG2, C1QTNF3, C2, CACNA2D1, CALD1, CAMK2A, CAP2, CAPZB, CAV1, CAV2, CAVIN2, CBLN2, CCDC3, CCL5, CD1E, CDC73, CDH11, CDH2, CENPI, CHI3L1, CHL1, CHRDL1, CILP, CITED4, CKM, CLDN11, CLTC, CNN1, CNN3, CNTN1, CNTNAP2, COL12A1, COL1A1, COL1A2, COL3A1, COL4A5, COLEC11, COPZ2, CPXM2, CRAT, CRB1, CRYAB, CTBP1, CTDSP1, CTSA, CXCL2, CXCR6, CYP7B1, DCLK1, DCN, DDX4, DDX5, DES, DIP2C, DKK3, DLC1, DMPK, DNAH14, DNAJC5, DOCK5, DPYD, ECHDC1, ECM2, EEF1A2, EGR1, ELN, EMILIN2, EPHX1, ETV1, EYA3, FAM135A, FBN2, FBXL2, FBXW7, FEZ1, FGA, FGF13, FHL1, FNDC1, FOXF1, FRZB, FXYD1, FXYD6, GAL, GAP43, GAS1, GFOD1, GGPS1, GJB2, GPC6, GPRASP2, GRM7, GRN, GULP1, HAND2, HLA-A, HLCS, HSD17B14, HSPB8, IFT25, IL10RB, IL2RB, INA, INSR, ITGA7, ITGB4, ITIH5, JCAD, JPH2, JUP, KALRN, KCNH2, KCNMA1, KCNMB1, KCNS1, KDM2A, KIAA0408, KIF23, KIF3B, KLHL15, LAMA2, LDB2, LETM1, LFNG, LIMS2, LRRC17, LTB, LTBP1, LTBR, LUM, MADD, MAMDC2, MAN1B1, MANBAL, MAP1B, MAP3K11, MARK2, MAT2B, MDK, MEIS1, MEIS2, MFAP4, MFAP5, MGP, MN1, MORF4L1, MSH5, MYH11, MYL9, MYLK, NAP1L3, NBEA, NCAM1, NDUFS4, NECTIN2, NEFL, NMU, NREP, NRGN, NRXN1, OAZ2, OGN, PAK4, PAPOLA, PDGFD, PDGFRL, PDLIM3, PEG3, PELO, PENK, PFKFB3, PFN2, PGM5, PHF20, PIGR, PKHD1, PKIA, PKM, PKP2, PLAC1, PLN, PLP1, PPP1CA, PPP1R12B, PPP1R14A, PRDM5, PRELP, PREP, PRKAR2B, PRKN, PRSS23, PSMB8, PTBP2, PTGDS, PTK2, PYGM, RAP2B, RAPH1, RASL11A, RBM7, RBP1, REEP1, RELN, RERG, RET, RGS4, RHOG, RHOU, RNGTT, ROBO1, RTN1, S100A9, SAFB2, SBF2, SCG2, SCG5, SCHIP1, SCN3A, SERPINF1, SERPINF2, SFRP2, SH2D1A, SH3BGR, SH3BP2, SHROOM2, SIRPA, SLC1A7, SLC30A9, SLC5A6, SLIT3, SMAD1, SMARCA1, SMC1A, SNAP25, SORBS1, SOSTDC1, SPARC, SPINK1, SPINT1, SPOCK3, SREBF2, SSBP3, SSPN, ST14, STMN2, STX2, SYNGR1, SYNJ1, SYNM, SYNPO2, SYT1, SYT11, SYT4, TAC4, TAGLN, TAGLN2, TFRC, TGM1, THBS3, THBS4, THOC5, TIMP3, TMEFF1, TMEM47, TNC, TNFSF12, TNNC1, TNS1, TNXB, TPM1, TPM2, TRIM35, UCHL1, VIPR2, WAPL, WDR17, XPC, YWHAZ, ZDHHC13, ZDHHC9, ZEB1, ZFP91, ZNF281, ZNF423, ZRANB2

Column: 13567_2015_286_MOESM6_ESM.xlsx-miRNA_target_genes-Unnamed_4
Genes (743): AARSD1, ABCB1, ABCF2, ABCG2, ABHD10, ABTB1, ACP1, ACP2, ACSS1, ACTR1A, ACVR1, ACVR2A, ADAMTS1, ADCY6, ADCY9, ADGRG1, ADIPOR2, ADORA2B, ADPGK, ADSS2, AGO4, AHCYL1, AJUBA, AKAP8, AKTIP, ANAPC1, ANAPC16, ANLN, ANPEP, AP2A1, APLN, APP, AQP5, ARHGAP32, ARHGDIA, ARID3A, ARID3B, ARID4B, ARL2, ARPC3, ASXL2, ATAD3B, ATAT1, ATF6, ATG2B, ATG9A, ATOH8, ATP2A2, ATP6V0A1, ATP6V1F, ATRX, AURKB, B3GALT4, BACE1, BAK1, BAMBI, BAP1, BAX, BBC3, BCL2, BCL2L1, BCL2L11, BCL2L2, BCL6, BCL7A, BCLAF1, BDNF, BECN1, BLMH, BMF, BMI1, BMP2K, BMPR1B, BMPR2, BNIP2, BRCA1, BSG, C1QBP, C1orf56, C8A, CA12, CACNA2D1, CADM1, CALCOCO2, CAMP, CAPG, CAPN8, CAPRIN1, CARD8, CARHSP1, CASP3, CASP6, CASP7, CASR, CAV2, CBFB, CBLN2, CBX7, CCL8, CCN2, CCNA2, CCND1, CCND3, CCNE1, CCNE2, CCNF, CCR3, CCR5, CD1D, CD276, CD40, CDC14A, CDC14B, CDC25A, CDC42, CDCP1, CDH5, CDIPT, CDK5RAP1, CDK6, CDKAL1, CDKN1A, CDKN1C, CDKN2A, CDKN3, CEBPG, CELSR2, CEMIP2, CEP63, CEP72, CFH, CFL2, CHD1, CHEK1, CHMP2A, CHORDC1, CHUK, CIAO2A, CIP2A, CLDN12, CLOCK, CNOT8, CNOT9, CNTN4, COIL, COL13A1, COL15A1, COL1A1, COL1A2, COL3A1, COL4A1, COL4A2, COL5A2, COL5A3, COMMD9, CPAP, CPNE8, CREB1, CREBL2, CRHBP, CRIM1, CRP, CSDE1, CSF1, CSHL1, CSNK1D, CTBP2, CTNNB1, CTNNBIP1, CXCL12, CXCL8, CXCR4, CYP1A1, CYP1B1, DAD1, DCP2, DDX19B, DEMA1, DHFR, DHX57, DICER1, DIO3, DIPK1A, DLX5, DMBT1, DMTF1, DNAAF10, DNAJB4, DNMT3A, DNMT3B, DOCK5, DOCK7, DRD3, DSP, DTD1, DTL, DUS1L, DUSP12, DUSP2, DUSP23, E2F1, E2F2, E2F3, ECHDC1, EGFR, EIF3J, EIF4E, EIF4G2, ELAVL1, ELMO2, ELMOD2, ENPP6, ENTPD4, ERBB2, ERBB3, ERBB4, ERBIN, ERRFI1, ESR1, F2, FADD, FADS2, FAM3C, FANCD2, FBN1, FBXO32, FBXO33, FBXW7, FGF2, FGF7, FGFR1, FHOD1, FNDC3A, FNDC3B, FOXO1, FOXP3, FRAT2, FRG1, FXR2, FZD3, GAK, GALNT1, GALNT7, GAS7, GCA, GEMIN2, GEMIN7, GFM1, GFPT1, GMFB, GNAI2, GNL3L, GOLGA5, GOLPH3L, GPAM, GPD2, GPR160, GPR37, GRPEL2, GSS, GSTM4, GTF2H1, GTPBP3, GYS1, H4C1, HACE1, HARS1, HBEGF, HBP1, HDAC4, HDHD2, HERC6, HES1, HIF1A, HIPK3, HK2, HMGA1, HMGA2, HMGN3, HMOX1, HNRNPM, HOXA5, HPF1, HRAS, HSDL2, HSF2, HSP90B1, HTR1B, HYAL3, HYOU1, ID1, ID2, ID3, IDH1, IFIT5, IFNB1, IFRD1, IGF2BP1, IGF2BP2, IGF2BP3, IGF2R, IGFBP3, IKZF1, IKZF4, IL10, IL12RB2, IL1R1, IL1RAP, IL1RAPL2, IL1RN, IL36A, IL36B, IL36G, IL36R, IL36RN, IL37, IL38, IL6R, INSIG1, IPO4, IRAK1, IRAK2, IRF5, IRS1, ITCH, ITGA2, ITGA5, ITGB3, JAK1, JAK2, JARID2, JUN, KCNJ16, KCNN4, KCTD3, KIF22, KIF23, KLF4, KLHL20, KLK10, KPNA3, KRAS, KRT19, KRT7, KRT85, LALBA, LAMC1, LAMTOR3, LAMTOR5, LATS2, LBP, LDAH, LIFR, LIN28A, LIPA, LMNB1, LMNB2, LMO2, LOXL2, LRRC8C, LTB, LTF, LTN1, LUZP1, LYPLA2, LYSET, MAFB, MAN1A1, MAP2K1, MAP2K4, MAP2K7, MAP3K12, MAP4K4, MAPK3, MAPRE1, MAPRE2, MARCKS, MARS2, MAT2A, MAZ, MBNL1, MCL1, MCM10, MCPH1, MDH2, MECP2, MED28, MEF2C, MEF2D, MEOX2, MET, MICA, MIF, MITF, MLF1, MLLT1, MMP13, MMP16, MMP3, MMP9, MPDU1, MPRIP, MR1, MRM1, MRPL20, MRPS24, MRPS33, MSH2, MTNAP1, MTPN, MTRR, MYB, MYBL2, MYC, MYD88, MYLIP, MYO10, MYRIP, NAA15, NAPG, NASP, NAV3, NCEH1, NCOA3, NEDD4, NEUROD1, NF2, NFIA, NFIX, NHERF2, NIPAL2, NLGN1, NOS2, NOTCH1, NOTCH2, NOVA1, NPR3, NR4A2, NRAS, NT5C3A, NT5DC1, NT5E, NUCB1, NUCLEOLIN, NUFIP2, NXN, ODC1, ODF2, OMA1, OSBPL2, OSBPL8, OSGEPL1, OTULINL, P4HA2, PA2G4, PABIR3, PAFAH1B2, PAK5, PANX1, PBLD, PCDHB10, PCGF1, PCTP, PDCD4, PDCD6IP, PDGFB, PDIK1L, PDPK1, PEDS1-UBE2V1, PERP, PEX11B, PEX11G, PEX7, PGC, PGLYRP1, PGLYRP2, PGM1, PGRMC1, PHB1, PHKB, PHLDB2, PIAS3, PIGR, PIK3R1, PISD, PITX2, PKD2, PKMYT1, PLAG1, PLAU, PLCG1, PLEKHA4, PLK1, PMAIP1, PMS1, PNN, PNP, POGLUT3, POLD2, POLE2, POLR2C, POU4F2, PPARG, PPIC, PPIF, PPM1D, PPM1F, PPP1R7, PPP2R2A, PPP2R5C, PPP3CA, PPT2, PRDM1, PRIM1, PRIMPOL, PRPF40A, PRR15, PRRC2A, PSAT1, PTAFR, PTEN, PTGES2, PTGFRN, PTGS2, PTPA, PTPN12, PTPN13, PTPRD, PTPRK, PTRH1, PURA, PWWP2A, PXDN, RAB21, RAB27B, RAB30, RAB9B, RABGAP1L, RABL6, RAD23B, RAD51C, RAD54L, RARS1, RB1, RBL2, RBM19, RBM8A, RBMS1, RDH10, RDX, RECK, RERE, RFFL, RFT1, RHEBL1, RHOA, RHOB, RHOG, RHOT1, RIDA, RNASEL, RPP38, RRP8, RTCA, RTN4, RUNX1, RUNX2, RXRA, RYK, S100A12, S1PR1, SATB2, SCD, SCN3A, SCYL1, SDCBP2, SEC23A, SEC24A, SEC62, SEPTIN3, SERPINE2, SFTPD, SGPL1, SHOC2, SHROOM2, SIGMAR1, SKAP2, SLC12A2, SLC12A4, SLC16A3, SLC1A4, SLC25A1, SLC25A13, SLC25A22, SLC25A24, SLC25A32, SLC35A1, SLC35B3, SLC38A1, SLC38A2, SLC38A5, SLC4A10, SLC4A7, SLC7A1, SLC7A11, SMAD3, SMAD4, SMAD5, SMAD6, SMC1A, SMO, SMOX, SNAP23, SNX15, SP1, SPARC, SPCS3, SPI1, SPRYD4, SPTLC1, SQSTM1, SRM, SRPRA, SRPRB, SRSF10, ST14, ST18, STAT1, STAT3, STAT5B, STK40, STMN1, STRN, STX1A, STX7, SYPL1, SYT1, SYT4, TAC1, TAF9B, TAFA1, TAGLN, TCL1A, TDG, TENM2, TET1, TGFB2, TGFB3, TGFBR1, TGFBR2, THBS1, THEM4, THRB, TIA1, TIMELESS, TJP1, TLN2, TLR1, TLR10, TLR4, TLR9, TMCO1, TMED10, TMED2, TMED3, TMED7, TMEM109, TMEM41B, TMEM43, TMEM59, TMEM87A, TMSB15A, TMT1A, TNFAIP2, TNFRSF10B, TNFSF9, TNRC6A, TOMM34, TOR2A, TP53, TP63, TPI1, TPM2, TPM3, TPPP3, TRAF6, TRIM14, TRIM63, TRIM71, TRIM9, TRMT1, TRMT13, TRPS1, TSPAN8, TTC9C, TUBB2A, TUSC2, TXN2, TYMS, UAP1, UBE2I, UBE2S, UBE4A, UCP2, UGDH, UGP2, UGT2B15, UGT2B17, UGT2B28, UGT8, UHRF1, USP1, UTP15, VEGFA, VIM, VPS39, VPS45, VSIR, VSNL1, VTI1B, VWCE, WASF3, WDR37, WEE1, WIPF1, WNT1, WNT3A, WNT5A, WT1, YAP1, YIF1B, YWHAZ, YY1, ZBTB10, ZBTB7A, ZEB1, ZEB2, ZFP36L1, ZFPM2, ZNF385A, ZNF559, ZNF622, ZYX

Column: 13567_2015_286_MOESM4_ESM.xlsx-jejunum-Unnamed_3
Genes (11): AARS1, APAF1, C4BPB, CARS1, CFB, CFLAR, FOXO3, GSTA1, S100A9, SOD2, WARS1

Column: 13567_2015_286_MOESM4_ESM.xlsx-ileum-Unnamed_3
Genes (18): CCL2, CD14, CEBPB, CXCL2, CXCL6, FABP6, FBP1, IL1B, IL1RAP, IL1RN, MAOA, MMP7, S100A8, SELE, SOCS3, SULT2A1, TNFAIP6, XPO1

Column: 13567_2015_286_MOESM4_ESM.xlsx-ileum-Unnamed_6
Genes (18): APOA1, APOC3, CCL2, CD14, CDH5, CEBPB, CPT1A, CXCL12, CXCL8, FABP2, FBP1, IL1RAP, MAOA, MAOB, PPARG, PPARGC1A, RRAS, RXRG

Column: 13567_2015_286_MOESM4_ESM.xlsx-ileum-Unnamed_9
Genes (16): ABCB1, ACSL4, ALAS1, APOF, CCL2, CXCL6, CXCL8, FGA, FMO5, IL1R1, IL6ST, LBP, MAP4K4, MMP1, MMP3, SDC2

Column: 13567_2015_286_MOESM4_ESM.xlsx-colon-Unnamed_3
Genes (8): ACTA2, ACTC1, ACTG2, CAV1, DES, MYH11, MYL9, MYLK

Column: 13567_2015_286_MOESM4_ESM.xlsx-colon-Unnamed_6
Genes (11): ACTC1, ACTG2, CAV1, CCL5, CDH2, DES, MYH11, MYL9, MYLK, PPP1R12B, SORBS1
